Gene lists read by software from the paper's tables and supplementary files (Rummagene). Names were converted to human gene symbols, whatever the organism studied; row order is not kept.

Genes (10): PTEN, ACTA2, ATF7, TLR4, NPPA, COL3A1, PDK4, ACTA1, DKK1, HMGB1
Column: 41401_2025_1516_MOESM1_ESM.pdf-6-Unnamed_0

Paper: PMC12274418
